Paper: PMC6224081 (part 4 of 5)
Source: Rummagene, which extracts columns of genes from supplementary tables. Genes are given as human symbols even where the study used another organism, and not in the table's order.

Column: pone.0206811.s005.xlsx-chitosan-3D-DW-KEGG-Unnamed_5
Caption: Software 3.1 (Santa Clara) using the default settings. Raw data (S1, S2, S3 and **S4**)  Result analysis of all data.(XLSX)  Click here for additional data file
Genes (1130): CD81, MYL9, PRPH2, RAMP1, BST1, ITGAM, CACNA1C, CLDN3, GMPR2, CMPK2, ELK1, POLL, F10, PARVB, APOC3, GRHPR, IL6R, PF4V1, C3, C1R, HYAL1, PLA2G5, POLE, RNASEH2A, CACNG6, ACHE, VPS28, MAP4K2, PSMD3, MGAT4B, GCDH, PLPP1, ILK, NUP153, XRCC1, PTGER1, MAPK11, HAGHL, HLA-E, PRMT5, B3GALT4, RARB, CLCNKB, CCR1, TNNC1, SDC1, TMLHE, SLIT3, TBL3, POLR2C, SLC8A1, ST8SIA5, STAT3, PTGIR, HLA-B, AP1M1, ID3, RAPGEF3, SYMPK, GEMIN8, CALML3, TNFSF14, EPHB4, SLC27A5, SKP2, RRAS, TPP1, RGS3, MAPK12, CALR, CHRD, PRB1, GUSB, CYP4A22, BAK1, SLC22A8, TNFRSF1B, EMD, CCL13, SLC27A4, PRKAG1, PLA2G2A, SUMO3, FOSL2, CHMP6, LIF, VAMP1, GYPC, UBE2D2, IDUA, SPN, RNF5, PIGQ, ABCA2, LBP, GSTM5, HYAL2, TYMP, FGFR2, ZBTB17, GALE, POLR2G, APOE, NUMBL, CSNK1E, CLTCL1, FRAT1, PDGFA, CTSD, PSMB4, PTPRF, DOLPP1, JAM2, ITGA3, CLDN23, CHEK1, UBXN6, CLTB, HMBS, SEPTIN1, G6PD, PPIF, GRIN2C, ACADS, PYCR3, MOGS, IL11, OGDH, ADCY9, DCXR, OTUD5, GABBR2, CDH1, GRK1, SLC11A1, VPS4A, LDLR, CHST7, MYH13, PIK3CD, AANAT, LPCAT4, FBXO6, ELMO1, FCER2, SFRP1, FOSL1, CTBP1, ISYNA1, GRIK2, CACNA2D3, EHMT2, GMPR, AXIN2, CTSF, NOB1, NKD2, DGAT2, COL18A1, PGS1, CAPN1, MRC2, BLVRA, GPX3, HDAC1, SERPINA5, PLCD1, CYB5R2, GALNT6, VAMP5, GANAB, CDKN1C, NUP210, IL24, BLVRB, PIN1, TECR, HCK, RELA, FLAD1, AKT2, SPTLC1, DUSP4, INPP5A, ACP5, YKT6, WFS1, SMUG1, UBE2I, CTSK, PTGS1, CFLAR, ABCB4, AP4M1, ECSIT, PXMP4, GLRA2, AMPH, ALG1, PIGV, TNFRSF11A, ARHGEF11, ALPI, FPR1, GADD45G, CD44, LSS, IL20, GNMT, STX10, GSN, ST3GAL4, EPHB6, MAP4K1, COX6A2, ABCC12, ANAPC2, HS6ST1, ATP4B, IQGAP3, HACL1, A2M, GUCA1A, IRAG1, SHMT1, P2RX3, CAMK2B, GCAT, HGS, SOCS1, CAMK2G, GNAO1, PVR, POLR1D, OGG1, ST3GAL2, VPS37B, TUBA8, UNC5B, RNF41, MC1R, GRM1, HSD17B8, STAT5B, NOTCH4, CKMT2, B4GALT1, AGAP2, PTGES2, CD6, PLD2, ARAP1, APOA1, ABCA7, AGPAT3, NCSTN, ADORA1, ELOVL5, TPM2, DTYMK, SIRPA, CXCR5, PRUNE1, BNIP1, PARP3, NFATC2, IFNB1, SLC7A8, ENDOD1, MGAT5B, EARS2, CHRNA2, FRAT2, FZD1, MAOB, PI4KB, NFATC1, CLCF1, TACC3, MOCS1, PIGT, PTH1R, EHD4, MTHFR, TKT, PDE5A, SH3GL1, LILRB1, UBE2H, LDLRAP1, MVD, RPS6KA4, POLR3C, MMP2, CKMT1B, GALT, RDH16, MAOA, ASMT, RXRA, PXMP2, DHCR7, RASGRP2, LTBR, GPAA1, ASS1, NDUFS7, UBE2O, ENTPD6, NFKB2, WNT5B, SHISA5, CAMK2D, SV2A, PIAS4, RXRB, GALC, HSPA1B, SAT2, CSF2, NDUFS8, EDNRB, PPOX, CYP11A1, BACE2, TCF7L1, ATP6V0C, WNT6, DNM2, MAPK14, MAN2B1, HSD17B2, DGKA, NCOR2, RAD23A, PTPN5, GLP1R, PEX14, GCNT3, IL4R, CCL27, PLOD3, DPYS, LIG3, PLCG2, IMPA2, SNU13, STAT5A, MAML3, CXCL14, C1QB, CCL21, LEP, GRIA1, WASF2, MBOAT7, CHST1, GLB1, PAOX, POFUT2, NCR3, SPHK1, TJP3, ULK2, PARVG, GSTM4, DDB2, PSMD13, CSF1, CREBBP, ACACB, BET1L, FGD1, TAB1, RIPK3, ABCD1, EHD2, DNAJB2, SPRY4, CD14, UPP1, BIRC5, MGAT1, ARAP2, TGFB1, MYH7, NPR1, MAP2K2, SERPINA1, PTPRN, ATP2A3, SEMA3F, CD2, EBP, COL6A2, DKK2, EPHB3, MPG, PEX11A, ENPP2, JUND, CISH, PSMB9, LPL, AQP1, LAMA3, CPT1B, TKFC, EGLN1, RPP25, CSNK1D, CLDN9, PYCR2, PGD, PTCRA, ASAP3, PEX10, NAGLU, ARRB1, MYH14, ITGA2B, AP2B1, NRXN2, IDS, EFNA1, AZIN2, GEMIN4, POLR2I, DCTN1, ARHGDIA, RAD51, NSDHL, REXO1, PPP5C, FES, SLC17A5, PDXK, COMT, CD9, POLR1H, P2RX4, NEIL2, UBOX5, ABLIM2, GSTM3, ST3GAL3, CREB3L4, CACNB1, UBE2M, CST3, PIGG, GNB2, GGT7, TBL1X, ALPG, PRG2, POLD2, AKT1, SPI1, SGSH, SQSTM1, NECTIN1, HAGH, PPP1R14A, RAPGEF1, RANGAP1, COL11A1, NTRK1, TNXB, URM1, ACOT2, CANT1, GSTO2, HYI, HIP1, UCKL1, GAL3ST1, MCM2, PRKCZ, RAB5C, PLXNB1, GMPPA, CKB, STATH, TXNDC12, PEX19, JAG2, RAB11FIP3, JAK3, DNAL4, HSPA2, SRM, PTDSS2, ALPP, TGFB3, PREB, CD82, CERK, S1PR5, PLB1, LILRA4, RFC2, PRKAB1, TCOF1, IL2RB, SH3GLB2, NAGA, CFL1, ECH1, SSTR1, BDH1, PLXNA3, TSC2, BCR, PTGER3, HLA-DQB1, TBKBP1, FZD2, SMPD1, CS, UBE3A, UPF1, SLC25A6, DAAM2, EPOR, PDE6G, DOLK, PPP2CB, ITPK1, CYC1, PSD2, ALG12, C1S, PHKG2, IL19, ENO2, KCNQ1, CXCL16, RELB, MPST, SNCAIP, ACOX3, RAB11B, IFITM1, GANC, RASSF1, SDC3, CDC34, PLCB3, ULBP2, POP7, ABCC3, EEF1A2, PANK4, ATF6B, IL4I1, CHRNB2, PPP2R5D, EEF1A1, GNG7, IDO1, APH1A, GRK2, LRP1, BTD, CYP2D6, EXOC7, PCYT2, MASP1, ARSA, DERL3, MUTYH, EIF2B5, HLA-G, RHOBTB2, ICOSLG, SST, MCHR1, MECR, PLCD4, CYP27A1, OAS1, ACTN1, IRF7, NDUFB7, VPS37C, PPP2R5B, DUSP7, SPRY1, MAP3K6, CEBPA, RUNX1, ALDH2, FLOT1, GPAT2, CRYL1, NPLOC4, ARSG, ECI1, ULK1, AHCY, FLT4, CPT1C, INPP5B, CACNA1F, CST4, PCK2, UAP1L1, SLC12A7, MMP14, UBE2S, ARNT2, ST6GALNAC6, ABCA3, IL17RA, HACD1, NSFL1C, ALDOC, LAPTM5, BAD, PTGDS, FGF22, SSH3, SDHC, FASN, DUSP9, ICAM3, GSTM1, GCK, SOCS3, PYCR1, SOCS2, ADCY3, HS3ST3B1, NDUFA2, GAA, NECTIN2, RGS9, B3GNT7, SEMA4C, MAPKAPK3, ARAF, ATP5F1D, POLE4, TLN1, FGF13, DKK4, SORT1, TST, CDK6, TRAF2, EHD1, AOC3, IRF9, SPR, SRC, PDE4A, GBGT1, FLOT2, CCL11, MAN2C1, SMAD3, B4GALT3, DUSP16, TNFRSF10C, IL15RA, PSEN1, NRF1, AK5, FBXO2, FLT3LG, PHKA2, NLGN2, CLDN5, STMN1, PPP2R2C, PKM, ME3, CHPF, COL15A1, MAPK3, CYB5R1, ARHGEF4, GAMT, SERPING1, GSTM2, BCL2L1, CTNNBIP1, AP2A2, AGPAT1, THBS1, CLDN19, RHO, TK1, PRKCD, RAB3B, B4GALT7, PLA2G15, SLC3A2, RAB5B, ARRB2, NPC1, LMNA, HMGCL, ZYX, ABCC1, OS9, APBB1, ABCG4, B3GALT6, RHOD, TRIM25, SIPA1, TAF4, RET, THY1, PRCP, ST3GAL1, GOSR2, TRAF1, COMP, UBE2L3, DLL1, PORCN, TYK2, SFN, CCR7, UBE3B, ERCC2, HLA-DPB1, ALAS1, H6PD, NOL6, DFFA, FZR1, MAN2B2, NFATC4, POLR2J2, BCAR1, DBH, XPO5, UPB1, DNM1, COL4A2, DVL1, ACSS2, MMP9, TAP1, THRA, TICAM1, CREB3L1, PRPH, PEX6, MAPKAPK2, PAK1, HCST, NR4A1, HSD17B1, TM7SF2, RHOG, LIPE, HRH3, PIM1, GM2A, NPR2, SERPINB9, ALDOA, DGKZ, ITGA7, SMPD2, RRP7A, ATP2A2, CORO1A, DLG4, SGCA, PTPN6, RAB11FIP5, SCD5, TNC, DVL2, PDX1, STK11, ITGB4, LIMK1, PINK1, B4GALT2, LAMB2, MAD2L2, SEMA4F, KCNJ15, TNFRSF14, NEU1, MAPT, POLA2, VEGFB, POP4, CRAT, UBE2QL1, MVK, DNAJC5, EIF3G, ADIPOR1, TAOK2, HAP1, PEX5, ENTPD3, AQP2, PSPH, EIF1, MAP3K3, AMFR, TXNRD2, STX8, GADD45B, CDK2, UBE2R2, RAF1, ADA, GALK1, ITGB5, ACO2, HLA-C, ITGA11, ITPKA, FAH, ALDH1B1, TGM2, SHC1, IL10RB, AGPAT2, TBXAS1, EDA, UGT1A4, HLA-DRA, IDH2, NKD1, SESN3, DVL3, LHPP, CAMKK2, FGFR4, SLC19A1, PPP2R2D, PRKCQ, SYVN1, NNMT, MAP2K3, SH2B1, ABCC6, PPP2R1A, THOC6, TRIP10, SHC2, CDC14B, MYH3, TBXA2R, BAIAP2, INPP5K, NOG, CTU2, PRKACA, SEMA3B, TOP3A, ATP6V1B2, NUP62, PSME1, INPP5D, FPGS, COL9A3, ATP6V0B, PPP1CA, CHKB, IGF1, PEMT, CHPF2, FLNA, ARFGAP2, POMGNT1, TNFRSF18, PSMF1, CUL7, IMP4, SSH1, MMAB, CSNK2A2, SLC27A1, NTHL1, TREX1, NUP85, AP2M1, IRF3, CDKN2C, PKLR, DUSP5, AGTR1, CAD, CPT2, LYN, NFKBIE, VPS37D, HLA-F, CYP19A1, SLC46A1, EXOC3, SIRPG, HPD, DGKI, HADH, PSMC4, IL11RA, PCK1, MAP2K7, MGLL, TOLLIP, RAD51D, IDH3G, HTRA2, NAGS, CCR10, CD74, NCKAP1L, XPNPEP2, GRID1, PLXNB2, USE1, B3GAT3, FTCD, ADSS1, HBB, CST1, MYH11, OSMR, PSMD4, NR0B2, UMPS, NDUFV1, CCL8, UBE2Z, NOTCH1, POLG, FGFR3, GLUL, IMPDH2, ARAP3, PLPP2, RFXANK, DPM3, KCNE3, SNCA, ABCB6, STING1, COX7A2L, PSEN2, ELAC2, GNB5, APEX2, DAPK2, UBE2J2, MCM5, PSMB10, TNFRSF1A, PIK3R5, NT5M, CHST2, UBA7, TP53, PEX16, ARHGEF1, CACNA1S, CD40, PRH2, HSD3B7, ALDH4A1, HEXA, EPHX1, DECR2, SIRPB1, RPS6KA1, ADCY6, DGKD, PSMB2, DNAJB12, FZD9, ACOT7, TUBB2A, PLOD1, PPARD, ADCY7, THTPA, GNPTG, POLD1, IRF1, POLR2E, DNASE2, TCIRG1, NME3, SARDH, KEAP1, DCTN2, KYAT1, ABCC8, TK2, UCK1, DHRS3, CNTNAP1, THBD, PIGO, PRL, NEU4, TPM1, HSPBP1, XYLT2, EGFR, ERBB2, EPB41L1, ACSL5, COX7A1, NTN1, COASY, DGAT1, CNTFR, EIF4E2, APRT, FADD, LAMC3, LPCAT3, PFN1, PLAT, FGFR1, RALGDS, CREB3, UQCRC1, GGA2, FUT4, HLA-DPA1, CTNS, TLR8, ARFGAP1, IL9R, FLNC, FMO1, MAD1L1, GNA11, FZD5, MLST8, HADHA, COL4A4, SNAP47, FGF17, STX5, RFNG, COL9A1, NCR1, ACSS1, RNPS1, HLA-A, DES, C2, SEMA4G, NTSR1, HSPA1L, MTHFD1L, CD7, CHST6, IVD, EFNA4, NDST2, NUDT2, ENDOG, UBA1, PRKCSH, RILP, IQSEC2, FLNB, LPAR2, PDE10A, FZD10, PLTP, DLL3, PMM2, GGT5, TNFRSF13C, MAN1B1, NFYC, CRYAB, CTSA, GPT2, LIPC, RUFY1, CKS1B, AVPR1A, UST, CHST14, ATP6AP1, ETS2, CSF2RA, MAP3K12, CHKA, FADS2, PAX8, ID1, CDK4, GMPPB, MAP2K5, INHBB, GRK6, RPA1, PDPK1, NUP214, LTB4R, WNT7B, PML, SCARB1, ENPP7, KDELR1, PSD, NLRX1, CACNA1G, P4HB, F11R, DOT1L, SLC1A5, CD1D, LRP5, CHRNA4, CHST12, FDFT1, PMM1, CST2, ARSB

Column: pone.0206811.s005.xlsx-collagen-3D-UP-KEGG-Unnamed_2
Caption: Software 3.1 (Santa Clara) using the default settings. Raw data (S1, S2, S3 and **S4**)  Result analysis of all data.(XLSX)  Click here for additional data file
Genes (1090): LEPR, IRAK3, BDH2, PAPOLG, SYNJ2, GNA13, MMUT, SDHD, SMAD4, SRP9, IMPA1, PNN, MET, AGL, CCL7, DHX36, IDI1, KPNB1, ROCK2, KITLG, GPD2, MDM2, PDGFD, EPRS1, PLA2G12A, LSM1, NECTIN3, UPF3A, GNAS, EIF3H, HSPA9, ANAPC7, KLHL9, IDH1, NT5E, DDX3X, HBS1L, MAPK8, WARS2, EIF3E, SDC2, TTK, CUL4B, SGCB, GNAI3, CRK, SCP2, SEC62, PAICS, CXCL6, RDH8, UAP1, VTA1, NTN4, PEX13, STX6, COX11, REV3L, CEPT1, ANAPC13, EIF4B, NUP50, GSTM3, EIF2S1, GART, AFDN, HIBCH, UGGT1, ADSS2, RNGTT, GTF2A2, SYF2, UBE2K, PDE8A, ATXN3, CNOT6L, ALG10B, CDK6, EIF2AK2, GGCT, MAPK9, EDNRA, VAV3, WNT5A, PCF11, CDC23, CLOCK, SEC24D, ATP6V1G1, FIP1L1, STK3, CYCS, PALS1, WASL, UBE2D3, CRNKL1, FRS2, MYO10, HMGCR, DGKE, SEH1L, UBE3C, CDC40, DLG1, ZCCHC7, PPARA, XPOT, PRPF18, LPGAT1, SF3B1, HIF1A, GTF2A1, SRGAP1, SEPHS1, DOCK1, CAB39L, HSPA4L, APPL1, HEATR1, SEMA3C, TAF13, GNG10, PPA2, PSMD1, GGH, SRP72, THOC7, PRPS2, FAR1, SRSF6, NBN, RAPGEF2, RFC3, AQR, NARS2, DHX15, CSNK1A1, RBL2, PPAT, BDNF, MAML2, SCARB2, SGPP1, NUMB, EDEM1, TGDS, NSD3, FZD6, CDO1, SLK, RBM25, HSD17B12, HSD17B4, CWC15, GTF2F2, DNAJC6, B4GALT4, BMPR2, PANK2, CIRSR, EIF2S3, NDUFS1, LAMTOR3, DNM1L, SNAI2, ADPRM, GUCY1A2, SLC8A1, UBA6, POLA1, REST, NLK, DNAJA2, PEX1, PPP2R3C, CCNE2, IRS1, RBMXL1, PMAIP1, CCNG1, UGGT2, RAB5A, STRAP, AZI2, MAGI3, MTR, NUP107, IFNAR1, DDX20, POLR2J3, ARHGEF6, THOC1, IARS1, VPS36, ETNK1, VAPA, DYNC1LI1, PDE3A, DKK2, BMAL1, PSMD6, WDR75, EIF2S2, TAOK3, HNRNPU, NGLY1, CRY1, SPTLC1, BUB3, TRAF6, NCKAP1, STAG2, ZFYVE16, UBE2Q2, ATF2, MAGI1, POMP, ABCD3, PSD3, C1D, PIK3R1, GSPT2, NMD3, SYNJ1, RRM2B, TAF5, UGDH, ATP5MC3, PTGS2, TAB2, MSH2, HNRNPC, RB1, TGFB2, TAF1, SMAD1, ATG3, DNA2, PTPRJ, LIPT1, MAP3K5, RHOQ, CAPN2, EIF3J, GK, MBTPS2, PIGM, PSMA4, WWP1, PSMA1, RPE, TPM1, CUL5, SLIT2, AASS, TJP2, GALC, BMPR1A, NUP133, CUL1, POLR3B, FUT8, THOC2, PIGL, RBM28, TBPL1, UPRT, USP8, SETD7, GSK3B, COL5A2, RCOR1, MTREX, LSM5, CMPK1, ASAH1, SOCS4, VPS37A, SGCD, ABL2, ME1, SIKE1, DYNC2LI1, PAFAH1B1, PRKDC, GCLC, SLC4A4, CCNG2, LPCAT2, ATG12, CALM3, SUCLG2, ADK, CFL2, MBOAT2, EPB41L3, ERCC4, FCF1, APAF1, NRAS, TRIM37, GTF2H5, GTF2H1, HGF, PIK3CA, CREB3L2, SETDB2, UBE2N, DNAJA1, ENAH, MSH3, SRSF10, ENOPH1, TAF4B, ARHGEF12, DHFR, SNAP23, NDUFS4, TAF7, CMAS, ACP1, FAR2, STX2, AP4E1, DAAM1, CSAD, RAB11FIP2, GDA, HMGCS1, CSGALNACT1, DCK, AGPAT4, GSTA4, XRCC4, MAP3K2, DNAJC10, AK3, BCAS2, C1GALT1, HNRNPA3, SLC12A2, RBM8A, DYNC2H1, FOXO3, SQLE, UPF2, PPA1, PSMA2, CXCL2, UBE2J1, ACVR2A, KMT5B, UQCRC2, YWHAZ, GALNT5, CHEK1, CUL4A, FOXO1, AP3M1, P4HA1, DSP, VPS4B, DIAPH3, PPM1A, EIF3A, CSGALNACT2, BMPR1B, FBXL3, LPAR1, TUSC3, SSR3, CDC6, ACAP2, UBA2, ATG4C, EPHA4, ORC4, CXCL3, CACYBP, DPM1, NAA38, B3GNT5, ABI2, DIS3, PDE7A, UGCG, PIGB, NDUFB6, NUDT21, MARCKS, PRPF38A, F2R, BIRC2, RUNX1T1, CACNA2D1, NMRK1, UBE2D1, GNPTAB, ALDH1L2, PDE3B, TRPC1, CLTC, SF3B6, PPP2R2A, IL1A, CD47, HSP90AA1, YES1, KLHL13, STX16, MAN2A1, UBE2W, HSPH1, MTAP, SEC23A, CYP2R1, SRSF1, ADAM10, MAP3K13, FAS, GALNT12, LAMP2, TRNT1, SOS1, SRSF8, CTNNB1, SGMS2, STON1, MAP3K7, SMC1A, PRKAA1, RAN, CHMP5, PLA2G4A, ETS1, U2AF1, SMS, TBL1XR1, PSME4, NCBP2, SSX2IP, APC, GNPDA2, TAF9, TLR4, SMURF2, CTSC, HPRT1, DAB2, MSI2, ATP5MG, HMMR, SMN2, OAT, GFPT1, DCTN4, CFLAR, SUV39H2, CCNH, UBA3, SPTLC2, EP300, FGF2, KYNU, FER, DCLRE1C, PDGFRA, TBK1, PRKAB2, IARS2, EFNB2, MAD2L1, CHMP2B, RAP1A, BAG2, CUL2, SEC24B, CREB5, DNAJC3, YOD1, PDK1, SMG1, PPP3CA, PDE4D, STAG1, SNRPE, RAP1B, TPR, AP1S2, PANK3, RAB11A, ZMAT3, DYNC1I2, PTEN, PHKB, UPF3B, ATP6V1D, C1GALT1C1, DUSP6, NUP155, NUP54, RDH11, TAB3, KAT2B, IL1R1, SIAH1, NFAT5, MTHFD1, NARS1, TAOK1, BIRC6, PPP1CC, POLR2B, PSMA3, B4GALT6, POLR3F, PPP2CA, PDCD6IP, DDX6, PI4K2B, GNPNAT1, SMAD9, BHLHE40, RBPJ, ARF6, SRP54, APIP, NUDT12, PTPN11, TFRC, DDX46, CCNA2, PEX2, CSNK2A1, AP3B1, STX12, SRSF7, PSMD12, NUP58, IFT57, TARS1, MDN1, SMAD2, RNMT, GNG12, INPP4A, AUH, ACER3, PDE1A, PTS, PIGF, SESN3, RASA2, ARG2, MAT2B, DUSP10, SRP19, PIGW, SUCLA2, EXOSC9, SEMA5A, ADAM17, VAMP7, SELENOI, IQGAP1, LYPLA1, CHUK, SAR1A, COL3A1, RABEP1, MGST1, RAD54B, RALA, SEMA6D, CRLS1, ATP6V0A2, PIGA, EIF2AK3, ORC2, CDC5L, SMC3, NFE2L2, PGAP1, NAMPT, RRM2, TRA2A, SMAD5, DLAT, IGF1, IPMK, NUP35, ANGPT1, UBQLN2, AP3S1, RCHY1, MRE11, ITPR2, CBLB, TRAF5, ATP6V1C1, AADAT, SKP2, RPS6KA3, ACAT1, GTF2E1, CNOT1, DNAJB11, CPSF6, RIGI, PON2, FANCL, SEC24A, NRP1, GNAI1, OCLN, PIK3CB, SGMS1, SLU7, MCEE, PLCB1, PRKAG2, ORC3, VEGFA, PDHX, ASH1L, BMP6, LCLAT1, EIF4G2, RIOK2, CAV1, RAD23B, SH3GLB1, EIF3F, RORA, ACADSB, AMY1B, MAN1A1, DBT, BRCA2, KYAT3, DBF4, XRN1, CHSY1, LDHB, TAF5L, OSMR, MALT1, PAPOLA, U2SURP, ERCC6, HSPD1, ACSL3, CDC16, NME7, TAF9B, GBE1, AFG2A, ETF1, UBE2B, STAT1, CPSF2, MID1, BPGM, SAR1B, GUCY1B1, ENTPD4, PCCA, EGLN1, NXT2, ATP5PB, FMN2, FBXW11, PTCH1, PAK2, TNFSF11, COX7B, NUP153, CYLD, SNRPA1, PNPT1, LAMB1, ROCK1, FZD1, DCP2, IL13RA1, IFNE, PRICKLE2, NUDT5, LIG4, TRA2B, LIFR, SNRPB2, GRIA3, RFK, STAM2, STT3B, SEPSECS, PDSS2, NOP58, VTI1B, PCNA, HERC1, AGA, CDKN2B, ADO, ITGB8, ITGAV, PGM3, EXT1, GHR, DLD, TNFAIP3, SEL1L, RAD21, POLR2K, CDKN1B, TSLP, XRN2, WASF3, MNAT1, AP1G1, PRKACB, B3GALNT1, PRKAR1A, ATM, MPHOSPH10, UTP14C, HSP90B1, ACADM, PLRG1, EDEM3, ANAPC4, GLS, PRKCI, EEA1, PPP3R1, PSMC2, CREB1, RRM1, CNOT4, SKIC3, AKT3, MITF, UBQLN1, HERC4, CTBP2, CTSO, IDI2, GTF2B, PAFAH1B2, GTF2H3, NDUFB3, TGS1, RAB27B, ARFGAP3, EIF2AK4, EEF1A1, SH2B3, CNOT6, PIGK, CDK1, GPAM, SEC63, NSD1, GNAQ, SOS2, ENPP1, ATG5, CDC14B, YWHAB, GNPAT, UBE2H, B3GNT2, CAV2, MTHFD2, STX7, TNFSF13B, MAGOHB, MME, NEDD4, CDC7, ITPR1, RIPK2, RAD51C, PPM1B, SPCS3, PRKG1, HDAC2, PTK2, MAP3K4, RICTOR, VAMP4, XPA, ITGA1, LMAN1, IL11, ERO1A, EDNRB, SAP18, VPS45, JAK1, ARHGAP5, IFNGR1, DIAPH2, TCERG1, ALG9, UTP18, MAP4K4, MTHFD2L, GNG2, ENTPD5, MAP4K3, ROBO1, FBXW7, SOD2, XRCC5, NDUFA5, NFATC2, DDX42, WDR43, DARS1, SETD2, PGM2, PPM1D, GSPT1, ERLEC1, STK4, PSMA5, GRK3, EXOSC8, XIAP, CXCL8, NUP98, PAIP1, AMD1, ASAP1, KCNJ2, SRSF3, CAB39, RPP40, CPOX, CANX, MDM4, POLR3G, GCLM, CALD1, MGAT2, VTI1A, IL1RAP, SENP2, PDGFC, IL13RA2, BDKRB1, MAN1A2, RNASEH2B, ATP5F1C, KCNMA1, ULK2, MPDZ, BCAT1, PPP2R1B, KDSR, WDR3, RAD50, DDX5, PPP2R5E, MAP3K20, RPS6KB1, GNB4, ATR, CYP2U1, TGFBR1, PHAX, SPRED1, BET1, ITGA2, MAP2K4, WDR36, SEMA3A, BECN1, LARS1, ELOC, CSTF2T, UBE4A, BUB1, ATP2B1, PIAS2, EREG, TAF2, TRIP12, ATP1B1, BUB1B, PARVA, NAT1, GTPBP4, PSAT1, CAMK2D, NCK1, SRSF4, DCN, ANAPC5, CHMP1B, TIAM2, DMD, IL18R1, IDS, BMS1, FDFT1, EIF4G3, SNRPD1, PLOD2, GAB1, DTX3L, UBE2E1, RDX, NCBP1, UBR5, GALNT7, CLN5, IL1B, ASAP2, EIF4E, TNFSF15, SRSF5, CD44, SSR1, DCP1A, ERCC5, PIAS1, NEDD4L, EIF5B, SPIRE1, CNOT2, ELK4, PDSS1, NNT, RBM17, SIN3A, GNL2, TANK, PIWIL4, CNOT8, MAPK1, IL6ST, RUNX1, WASF1, SUGT1, FPGT, TARS3, RFC4, BHLHE41, RANBP2, RIOK1, LRP6, JUN, TFAM, PPID, KIDINS220, GOSR1, PIKFYVE, GJA1, CCL20, RARS1, RALBP1, THBS1, CXCL5, MSMO1, MINPP1, DPYD, ID4, PRPF38B, BIRC3, AGPS, PANK1, DUT, CNOT7, CDK7, NAE1, PABPN1, UTP15, IDH3A, PLA2R1, PABPC1L, PPP2R5A, NF1, CASP3, RASA1, ITCH, GTF2H2, DCTN6, POLG2, FN1, HNRNPA1, BCL10, EIF5, IL7R, EGFR, CBL, CDC26, COL1A2, SLC11A2, PEX3, PPP1R12A, NANP, MAGOH, PIK3R4, GALNT1, PAN3, PSMD14, ATP6V1A, PRPF40A, RAB22A, CASK, SUMO1, PDE7B, ERCC8, RAB3B, GEMIN2, GGPS1, UGP2, CUL3, KRAS, FUT4, FARSB, CSTF3, PIK3C3, SOCS5, MFSD8, INPP4B, AP4S1, EPB41L2, FGF7, TXNRD1, XPO1, CD2AP, PIK3C2A, PPP2R5C, EXOSC6, PPP1CB, TRAM1, CARD8, STX17, MSH6, UBE2G1, ATP2B4, LAMA4, CDC27, E2F3, MAP3K1, PLD1, SNW1, INHBA, PPP2R3A, DYNC1LI2, OXCT1, PIGN, FST, GLCE, ALG13, SLC33A1, ACSL4, KCNJ15, RFC1, EXTL2, ITGA4, EPS15, ITGB1, ERO1B, CD164, GCH1, LAMA2, TJP1, ERBIN, FBXO5, IDE, RRAS2, TNC, SSBP1, MEF2C, PIGX, UBE3A, RPS6KA5, NMNAT2, CCDC6, ORC5, PSMC6, ATF6, JAK2, SDHA, PLAA

Column: pone.0206811.s005.xlsx-collagen-3D-UP-KEGG-Unnamed_5
Caption: Software 3.1 (Santa Clara) using the default settings. Raw data (S1, S2, S3 and **S4**)  Result analysis of all data.(XLSX)  Click here for additional data file
Genes (1084): HGF, NSD3, SRSF6, CRK, WWP1, AFDN, MCEE, RAD50, ITPR1, IRAK3, TXNRD1, TUSC3, RNMT, PAFAH1B1, AQR, ATR, ITGB1, GALNT5, AZI2, RUNX1T1, RAD54B, TAF13, ATG4C, SF3B6, SLK, HSP90B1, B4GALT4, STX6, PIK3CB, RRM1, ANAPC13, BAG2, MTHFD1, UTP18, PPA1, CAV2, MDM2, SOS1, ITGA2, RASA1, PSMA4, EIF2AK3, PDGFRA, SEMA6D, SAP18, WASF1, RAB3B, CSGALNACT1, BECN1, DDX42, GGCT, PGAP1, YOD1, PPP2R3A, ERO1A, UBE3C, BMAL1, NUP35, GHR, SLIT2, DUSP6, TAF7, FAR1, ATP1B1, IL6ST, TRA2B, EIF4B, SIAH1, NME7, IFNE, BCAT1, COL1A2, CDC16, NUMB, ARF6, NMRK1, MPDZ, UBE2H, TPM1, DYNC1LI1, ROCK2, RARS1, SEMA5A, PSMC2, EIF2S2, SNRPE, GNPDA2, MSI2, SUV39H2, PEX1, CTSC, INHBA, SMC3, ABL2, ID4, BHLHE40, STX17, CACNA2D1, LSM8, NUP58, PDE7A, PPP2R3C, SEH1L, CALM3, ACER3, ALDH1L2, LPCAT2, AFG2A, PDSS1, CDK6, CDC7, FAR2, NEDD4, PIGB, PNPT1, ATP6V0A2, PABPN1, VPS4B, HSPH1, PPP1CB, PLOD2, MITF, E2F3, RBM17, POLA1, JAK1, DBT, ALG10B, MAN2A1, TRA2A, CCNA2, RRAS2, IRS1, DLD, NARS1, APAF1, FGF2, ATG5, SOS2, NUDT21, BUB3, RALBP1, SEMA3C, SRP54, CHSY1, ACAP2, CNOT6L, TAF9B, RAB11A, UBA3, ORC4, FCF1, PRPS2, CAMK2D, IFNGR1, FIP1L1, NAT1, GNAS, ABCD3, RFK, HDAC2, LYPLA1, AP4S1, TRIP12, GTF2A2, GALNT1, NUP50, FDFT1, NRAS, WASL, ATP5PB, CUL1, CDK7, ADK, NUP98, SSBP1, EXTL2, SPTLC2, RAPGEF2, GCLM, PLCB1, NUP54, BMS1, PRPF38B, PIK3C2A, ENAH, NOP58, EPB41L2, CTBP2, LIG4, ARHGAP5, UBE2W, ERCC8, POLR3F, DGKE, GRIA3, PTS, SNAI2, THOC2, MAPK1, ADPRM, UBQLN1, LMAN1, HSD17B4, PPP3R1, GTF2B, RPS6KA3, CASK, SPTLC1, AK6, LPAR1, APC, SETDB2, PAICS, FPGT, ATP5F1C, UTP15, ITPR2, NLK, RPS6KB1, CLTC, CD44, NMNAT2, PPM1D, GPD2, TLR4, NBN, MAGOHB, RAP1A, PAPOLA, UPF2, MDN1, JUN, NFAT5, UBE2K, CCDC6, EFL1, NEDD4L, RPP40, BCL10, COL3A1, GNPAT, FZD6, BMP6, DKK2, PDE8A, PSME4, SCARB2, TRAM1, CHMP1B, EGFR, STX16, REST, SLC8A1, EIF3J, EIF4E, GCH1, DLG1, DPYD, CDC6, NT5E, P4HA1, CXCL6, MAGOH, INPP4A, GALNT7, GCLC, ARG2, SDHA, STAG1, RORA, NUP153, AK3, ASAH1, GOSR1, ATG3, TAF4B, PGM3, DLAT, EXT1, AMD1, BIRC3, GTPBP4, IMPA1, HSP90AA1, AKT3, EDNRA, OXCT1, DNA2, RAB5A, LAMA4, MTAP, RHOQ, BDNF, BCAS2, TRAF5, CYCS, PIGM, EEA1, GTF2H3, TNFSF15, LEPR, MTHFD2, SKP2, DCP2, CMAS, PANK2, DMD, CBL, CBLB, ETS1, PRKAA1, ATG12, SPRED1, TRIM37, EREG, EIF5, GNPNAT1, GAB1, MDM4, DNAJA1, THBS1, CREB1, PCF11, SESN3, KPNB1, CSTF2T, FRS2, PPP2CA, MBOAT2, NCBP2, PPA2, ATP2B4, PPP2R5A, PPID, CD2AP, PIAS1, REV3L, CCNG1, TARS3, CDC27, DCK, PIGA, GTF2A1, BPGM, CSGALNACT2, RIGI, IARS1, MID1, CD47, F2R, SRGAP1, GUCY1B1, MTR, MAGI3, WARS2, EPB41L3, ULK2, GNAI3, BMPR1B, ALG13, AADAT, GUCY1A2, PLRG1, PEX2, PSMA5, ASH1L, XRN2, PIK3R4, KCNMA1, TBL1XR1, STAT1, ITGB8, DARS1, ANAPC7, PPP2R5C, PSMD1, ATXN3, IDH1, CYLD, TJP2, ERBIN, YES1, RCHY1, PTPRJ, KRAS, DPM1, IL13RA2, RFC4, UBQLN2, RAB27B, UQCRC2, ORC2, NTN4, HERC4, POLR3B, GNPTAB, SUCLG2, SLC11A2, CDC23, SRSF5, SDC2, VAMP7, PIK3R1, B3GNT2, GSTA4, AP3B1, RAD23B, KITLG, RPE, SQLE, PDGFC, RUNX1, PIAS2, ATM, RRM2, DSP, MAP2K4, ETNK1, GK, SMAD1, PCNA, PRKCI, RBM28, TNFAIP3, HIF1A, CNOT2, ERLEC1, HBS1L, PLAA, LIPT1, SRP72, TJP1, GTF2E1, YWHAB, EDNRB, TAF5L, THOC7, XIAP, SELENOI, PTGS2, UBR5, PIGL, ENTPD5, NARS2, SRP19, HSD17B12, ATP6V1G1, SAR1B, PTCH1, FBXW11, HNRNPA3, PPM1A, SCP2, CDKN2B, VTI1B, RABEP1, PPP1R12A, TAB3, UAP1, BIRC2, LPGAT1, SUCLA2, AUH, FN1, CREB3L2, DIS3, ZMAT3, CYP2R1, UBE2D1, ARHGEF12, MRE11, SGPP1, MNAT1, GPAM, DUT, GDA, SRSF4, XPO1, SIN3A, SEC24B, NUDT5, CD164, LRP6, HMGCS1, THOC1, CSAD, SRSF3, GART, MSH2, DAB2, EIF4G3, ZCCHC7, ITCH, MAN1A2, RCOR1, CTSO, KLHL9, PIGN, APIP, UBE2N, DNM1L, DDX5, CAB39L, PRPF40A, CALD1, DNAJC3, SSR1, PSAT1, MAP3K2, CDKN1B, MAP3K4, DNAJC6, IARS2, SPIRE1, PSMC6, UBE2E1, PDE7B, TAOK1, STK3, GSK3B, SSR3, HNRNPC, PLA2G4A, PAFAH1B2, UGGT2, HMMR, CPOX, RBL2, PAN3, MSH6, VPS37A, STT3B, STX2, PPP2R5E, ORC5, CFL2, MAPK9, UPF3B, PDK1, CUL2, SRSF10, ACADM, LCLAT1, WDR3, CTNNB1, ATP2B1, PDE1A, PRKAR1A, AGA, CHUK, CUL4B, GLCE, MET, CLOCK, PIWIL4, GNL2, AP1G1, SMAD5, CNOT8, OSMR, SLU7, XRCC4, NCKAP1, PON2, DUSP10, XPA, RFC3, CNOT1, MSMO1, PTEN, GALC, KCNJ15, DYNC1LI2, PIGX, ANAPC5, MAP3K13, RICTOR, TPR, CAPN2, MAP4K4, PRKACB, RNASEH2B, CHMP2B, MINPP1, EGLN1, LIFR, PIK3CA, DCN, SDHD, EIF3A, CCNG2, NFE2L2, DYNC1I2, MAP4K3, ACADSB, CDC5L, TAF2, MARCHF6, MPHOSPH10, AGPAT4, PSMD12, HPRT1, SMG1, IDH3A, NMD3, GNG2, CAB39, AMY1B, DDX6, APPL1, CRNKL1, SARS1, POLR2K, IDE, AASS, PSMD6, NUP133, IL18R1, AGL, ROBO1, CDC40, IDI2, EIF2AK2, PLD1, OCLN, CAV1, TAF1, RIOK2, WDR43, RBMXL1, PDE3A, UBE2D3, MAPK8, DCLRE1C, SEC23A, CMPK1, CSNK2A1, FUT4, BMPR2, FBXO5, TNC, SMURF2, PPAT, BRCA2, LDHB, ANGPT1, IFT57, VPS45, UPRT, EDEM1, HSPA9, ADAM17, DIAPH2, RNGTT, STX12, RPS6KA5, RB1, ERO1B, SNRPD1, SRSF1, CPSF2, DNAJC10, CDK1, POMP, DYNC2H1, CYP2U1, LARS1, NCK1, MAML2, TRNT1, PRKDC, RBM25, SMN2, EIF3H, AP4E1, EP300, HEATR1, PHAX, STRAP, RASA2, PEX3, FST, CEPT1, FARSB, COX7B, GJA1, SAR1A, EFNB2, CNOT6, RIOK1, FANCL, IGF1, FER, VAV3, PDHX, GSPT1, ERCC5, FZD1, ETF1, NAMPT, PTK2, POLR3G, UGCG, SH3GLB1, ENTPD4, CDO1, DAAM1, CREB5, HNRNPU, SEC24D, SPCS3, PABPC1L, CIRSR, PRPF38A, GSPT2, FGF7, NAE1, GTF2F2, FUT8, CANX, NNT, POLR2B, HSPD1, EIF2S1, MAN1A1, TRPC1, IL7R, TBPL1, COX11, MMUT, HSPA4L, TAOK3, CSTF3, ENPP1, KDSR, FOXO3, FMN2, NUP107, VTI1A, PPP3CA, DHX36, LAMB1, RAB22A, EIF3E, ACVR2A, PGM2, DIAPH3, CXCL2, TRAF6, GNA13, VTA1, PDE4D, SLC33A1, CARD8, ZFYVE16, GRK3, UGGT1, TCERG1, CDC14B, SEPSECS, EPS15, ASAP1, BMPR1A, LAMA2, DDX20, EXOSC8, CNOT4, FAS, SKIC3, ACSL4, MAP3K1, CFLAR, RDX, SF3B1, UBE4A, SLC4A4, BUB1B, PRKAG2, MAP3K5, RFC1, STAM2, PPP1CC, ADSS2, WDR36, TAF5, B3GALNT1, B3GNT5, NF1, NFATC2, SOCS4, NDUFB3, SYNJ1, MTREX, MAT2B, UBE3A, DTX3L, FBXW7, EXOSC6, MAP3K20, CNOT7, MGAT2, UTP14C, ASAP2, NDUFS4, ERCC6, EIF5B, PPM1B, BIRC6, NCBP1, PAIP1, STAG2, PSMD14, LAMP2, SEC62, RAB11FIP2, U2SURP, PDGFD, UBE2G1, GEMIN2, PIGK, BHLHE41, MEF2C, ACP1, XRN1, CHEK1, LAMTOR3, NUDT12, LSM1, OAT, HMGCR, SUGT1, SGMS2, MTHFD2L, SNRPB2, CASP3, MYO10, AP3S1, C1D, CCNE2, PAPOLG, EEF1A1, RIPK2, RAN, CCL7, ORC3, PRKG1, BDKRB1, NANP, VPS36, GNG10, CLN5, SYF2, PDCD6IP, IL11, EDEM3, ITGA1, DDX46, IL1RAP, SMAD9, FOXO1, ROCK1, SMAD4, KIDINS220, KLHL13, GFPT1, EPRS1, PSMA3, MME, POLG2, PPP2R1B, NGLY1, PAK2, GPAT3, HIBCH, DCTN4, DNAJB11, EIF4G2, SSX2IP, VEGFA, UGDH, UBE2J1, PDSS2, TFAM, ALG9, PIKFYVE, DOCK1, TGDS, CRY1, HERC1, JAK2, ATP6V1C1, MSH3, PDE3B, CPSF6, EIF3F, MAD2L1, SOCS5, CRLS1, SLC12A2, TNFSF13B, CACYBP, IPMK, NRP1, KYNU, PLA2G12A, YWHAZ, VAMP4, VAPA, PALS1, RAD21, RANBP2, PLA2R1, BUB1, GNB4, TAB2, LSM5, ATP6V1D, PANK3, CXCL8, STX7, GNAQ, TSLP, PPP2R2A, CHMP5, SGMS1, TGS1, RDH11, PRICKLE2, EIF2S3, PMAIP1, ERCC4, UBA6, NDUFB6, GNG12, NUP155, XRCC5, STK4, TTK, KCNJ2, SMS, TANK, SETD2, DYNC2LI1, CDC26, B4GALT6, KAT2B, RBPJ, SRP9, IL13RA1, PRPF18, RRM2B, TFRC, DCTN6, AP3M1, RAP1B, ELOC, PI4K2B, DBF4, SGCD, DHX15, CCNH, WASF3, ATP5MG, WDR75, SIKE1, DHFR, UBA2, SUMO1, CSNK1A1, GNAI1, GALNT12, ATP6V1A, IDS, SENP2, FBXL3, SEMA3A, SNRPA1, BET1, SMAD2, ANAPC4, CUL3, KMT5B, ARHGEF6, PEX13, GGPS1, HNRNPA1, SNW1, U2AF1, PIK3C3, ATF2, RAD51C, PHKB, PANK1, IL1B, ADO, TIAM2, CXCL3, C1GALT1, GGH, NSD1, MAGI1, ATP5MC3, DNAJA2, TGFBR1, MFSD8, BDH2, PRKAB2, XPOT, COL5A2, CXCL5, WNT5A, ELK4, ENOPH1, EPHA4, KYAT3, STON1, CUL5, SH2B3, USP8, PPARA, SNAP23, RDH8, PTPN11, NDUFA5, MGST1, SETD7, SEPHS1, MAP3K7, TARS1, PIGF, ATF6, SEM1, C1GALT1C1, ARFGAP3, EIF2AK4, IFNAR1, CUL4A, SEL1L, SRSF7, UGP2, SYNJ2, NDUFS1, UBE2B, GBE1, TNFSF11, SMC1A, ITGA4, IQGAP1, UBE2Q2, PSD3, ADAM10, GTF2H1, NXT2, TBK1, MBTPS2, IDI1, AP1S2, PCCA, GLS, ACAT1, IL1R1, GTF2H2, UPF3A, ACSL3, SGCB, AGPS, TGFB2, PNN, GSTM3, RALA, MALT1, SEC24A, NECTIN3, INPP4B, ABI2, PARVA, SEC63, EXOSC9, ME1, DDX3X, ITGAV, IL1A, CCL20
